Gene lists read by software from the paper's tables and supplementary files (Rummagene). Names were converted to human gene symbols, whatever the organism studied; row order is not kept.

Genes (14): FMR1, FUS, MATR3, MBNL1, PTBP1, PUF60, QKI, RBM4, RBMY1A1, STAU1, TAF15, TARDBP, TIA1, TIAL1
Column: ijms-21-05161.nxml--RBPs_Regulating_AS

Paper: PMC7404189
